Gene lists read by software from the paper's tables and supplementary files (Rummagene). Names were converted to human gene symbols, whatever the organism studied; row order is not kept.

Genes (32): APOBEC3G, APOL1, APOL6, BST2, CMPK2, DDX60, DDX60L, DHX58, EPSTI1, HERC5, HERC6, IFI35, IFI44, IFI44L, IFI6, IFIH1, IFIT1, IFIT2, IFIT3, ISG15, MX1, NMI, OAS1, OAS2, OAS3, OASL, PARP14, RIGI, RSAD2, SAMD9, USP18, XAF1
Column: main.nxml--gene_id; main.nxml--gene_name
Caption: those, a conserved group of 32 DE pc-mRNAs up-regulated in TBEV-infected datasets was identified (**Table 2**)  Identification of a common set of genes with TBEV-induced expression in human neurons and astrocytesAPOBEC3GAPOL1APOL6BST2CMPK2DDX58DDX60DDX60LDHX58EPSTI1HERC5HERC6IFI35IFI44IFI44LIFI6IFIH1IFIT1IFIT2IFIT3ISG15MX1NMIOAS1OAS2OAS3OASLPARP14RSAD2SAMD9USP18XAF1

Genes (57): ALKBH3, ASCC1, ATAD3B, ATXN2L, CIRBP, CORO7-PAM16, CREBZF, DDC, DHRS3, DZANK1, ECSIT, ERO1B, FAM133B, FUBP1, GDAP1, GNL3, GON4L, HMGCS1, HNRNPA2B1, IFIT3, KLHDC8A, MAP2K6, MCEE, METTL22, MRPL42, MUS81, NCOA5, NCOA7, NFE2L1, NUP42, OGDHL, PBX4, PRMT9, RBM39, RGL1, RPS14, SARNP, SELENOO, SFPQ, SHMT2, SRRM3, SRSF2, SRSF3, TACC2, TAF1D, TRA2A, TTLL3, TUBA1A, UIMC1, XBP1, YTHDC2, ZNF227, ZNF235, ZNF326, ZNF584, ZNF638, ZNF91
Column: mmc10.xlsx-A24_HM-gene_name
Caption: Supplementary data 10

Genes (5): GNL3, IFIT3, LIPA, LPXN, NCOA7
Column: mmc10.xlsx-A24_NM-gene_name
Caption: Supplementary data 10

Genes (725): AACS, AARSD1, ABCA7, ABCF3, ABHD10, ABI2, ABLIM3, ABR, ACAA1, ACAD10, ACD, ACHE, ACO2, ACTA2, ACTR1B, ACTR6, ADAR, ADCY3, ADGRB1, ADGRL2, ADGRL3, ADPRM, ADPRS, AFAP1, AFDN, AFF3, AFTPH, AGAP1, AGAP2, AGPAT4, AGRN, AIFM1, AK8, ALKBH1, ALKBH3, ALKBH8, AMH, AMPH, ANK1, ANK2, ANK3, ANKRD11, ANKRD23, ANKRD6, ANKS1A, ANKZF1, AP3B2, AP4B1, AP4M1, APBA2, APBB2, APC2, APOBEC3F, APOO, ARB2A, ARHGAP23, ARHGEF11, ARHGEF2, ARHGEF3, ARHGEF4, ARID4B, ARK2C, ARMH4, ARPC4-TTLL3, ARRB2, ASRGL1, ATAD3B, ATG10, ATG4C, ATP2B3, ATP5MF-PTCD1, ATP8A1, ATP9B, ATR, ATXN2L, AUH, B3GALNT2, BAHCC1, BAIAP2L1, BAIAP3, BCAS3, BCHE, BEND5, BEND7, BEST1, BIN1, BLM, BORCS8-MEF2B, BRF1, BRSK1, BTBD1, C19orf25, C22orf23, C2CD2L, CACNA2D2, CACNA2D3, CACNB1, CACNB2, CADM1, CADM3, CADPS, CADPS2, CALHM2, CAMK2B, CAMSAP1, CAMSAP2, CAMSAP3, CASK, CATSPERG, CCDC142, CCDC188, CCDC191, CCDC57, CCDC61, CCND3, CCNL1, CD8A, CDK10, CDK12, CDKL1, CEBPZ, CELF2, CELF6, CENATAC, CEP44, CEP57, CEP95, CEPT1, CFAP119, CFAP251, CFAP61, CFI, CFL1, CHCHD6, CHKB, CHN1, CHURC1-FNTB, CIMAP1B, CIRBP, CIT, CKAP4, CKMT1B, CLASP1, CLASP2, CLASRP, CLK1, CLK2, CLK4, CMC2, CMPK2, CNKSR2, CNOT2, COASY, COCH, COG3, COLEC11, COMMD5, COPS3, COQ4, COQ6, CORO7-PAM16, COX11, COX19, CPEB4, CPNE1, CPT1C, CRMP1, CTNNA2, CTNND1, CTSC, CWF19L1, CYFIP1, CYRIB, CYTH1, DALRD3, DAZAP1, DBN1, DCAF6, DCC, DCLK1, DCTN1, DDB2, DDX10, DDX19B, DDX41, DDX49, DDX55, DFFB, DHRS3, DHX8, DHX9, DIXDC1, DLG3, DLG4, DNAAF11, DNAH10, DNAI4, DNAJB4, DNHD1, DNMT1, DOCK4, DOCK7, DONSON, DOP1A, DRC1, DRC3, DRC4, DTNA, DTNB, DTNBP1, DUS3L, DXO, DYNLRB2, EFCAB7, EHBP1, EIF3K, EIF4A2, EIPR1, ELAVL2, ELF2, EMC9, EML1, EML4, ENKD1, EPB41L1, EPB41L3, EPS8L1, ERCC8, ERO1B, ERP29, ESRRB, EXD3, EXOC6, EXOSC1, EXOSC7, EXOSC8, FAAH, FAM114A2, FAM133B, FAM13B, FAM184A, FAM228B, FANCG, FARS2, FBRSL1, FBXL16, FBXL6, FBXO16, FBXO38, FBXW9, FDXR, FERRY3, FGD4, FGF1, FIBP, FKRP, FLNB, FLVCR1, FNTA, FOXM1, FOXRED1, FRMD3, FRRS1L, FRY, FSD1L, FTH1, FUBP1, G2E3, GAL3ST1, GALNT8, GAS7, GCA, GCDH, GDAP1, GFRA1, GFUS, GGT1, GGT7, GIT2, GLS2, GLYCTK, GNB1, GNL3, GON4L, GRAMD1A, GRB10, GRIA2, GRIN1, GRIP2, GRK4, H2BC11, HACL1, HAT1, HBP1, HDAC10, HDAC9, HEATR3, HEATR5B, HECW1, HLA-DMA, HLTF, HM13, HNRNPA2B1, HNRNPDL, HNRNPH1, HNRNPH3, HNRNPM, HSBP1L1, HSD17B7, HSPA4L, ICA1, IFNGR2, IGSF9B, IL11, IL3RA, ILKAP, ING3, ING4, INPP5J, IQCB1, ITGAE, IVD, KANK3, KAT6B, KATNB1, KCNN1, KCTD1, KIAA0586, KIF13A, KIF17, KLC4, KLHL17, KLHL20, KLHL21, KLHL23, KMT5B, KYAT3, L1CAM, LCORL, LDAH, LETM2, LMAN2L, LPXN, LRCH1, LRP2BP, LRRC49, LTBP1, LUC7L, LYRM2, LYSMD4, MACF1, MADD, MAGI1, MAP2K6, MAPK12, MAPK9, MAST2, MATCAP1, MATK, MATR3, MCCC1, MCEE, MDM2, MEF2C, METTL22, MFSD12, MGAT5B, MICU3, MID1, MISO1, MKKS, MKRN3, MOK, MPP3, MPZL1, MRPL37, MRPL38, MRPS31, MRRF, MTA1, MTF2, MTHFD2L, MTMR14, MTO1, MTSS1, MTUS2, MTX2, MYEF2, MYO10, MYSM1, MZT2B, N4BP2, NAA16, NAALAD2, NAPB, NAV1, NBEA, NCDN, NCOA5, NCOA7, NDUFAF5, NDUFS3, NECAP1, NECTIN3, NEDD4L, NELFCD, NEURL1, NEURL4, NFE2L1, NHERF2, NHLRC3, NLRC5, NME7, NOC4L, NPEPL1, NPIPB6, NPRL2, NRCAM, NRDC, NRG1, NRP2, NSUN6, NT5DC2, NTMT1, NTNG1, NUP35, NUP42, NUP54, NUP93, NVL, ODAD4, ORC3, ORC4, ORC5, OSBPL6, OSGEP, OXCT1, PACRGL, PACS2, PAK1, PARL, PARP16, PARP6, PARP9, PBX4, PCDH7, PCGF6, PCSK7, PDCD2L, PDCD4, PDE4B, PDE4D, PDS5B, PDSS1, PHC2, PHF21B, PHLDB1, PHPT1, PIBF1, PIEZO2, PIGG, PIGL, PIH1D1, PIK3C3, PINX1, PITHD1, PKM, PLCE1, PLCXD1, PMS1, PNCK, POLB, POLR1C, POU2F2, PPA2, PPFIA1, PPIL3, PPM1A, PPWD1, PQBP1, PRDM2, PRIMPOL, PRKACB, PRPF38B, PRPF40B, PRR3, PSPC1, PSTK, PTDSS2, PTPDC1, PTPRA, PTPRD, PTPRK, PTPRN, PXYLP1, PYROXD1, QRICH2, RAB1A, RABGAP1L, RASAL2, RBAK-RBAKDN, RBKS, RBM10, RBM25, RBM5, RBMX, RCC1L, RELL2, RFLNA, RGS5, RHBDD3, RIC3, RIMKLB, RIOK3, RIPOR2, RNF123, RNF149, RNF44, ROBO1, ROBO2, ROBO3, RPL10A, RPL21, RPL36, RPLP0, RPS14, RPS6, RPS6KA3, RPS6KB2, RPS6KL1, RRAGB, RSPH1, RUBCNL, SAAL1, SAFB, SAFB2, SAMD11, SARNP, SAT2, SAXO4, SCLT1, SCN3B, SDCCAG8, SEC61A2, SEC61G, SELENOF, SELENOO, SEMA4D, SERAC1, SERINC2, SESN1, SETD2, SETDB1, SF1, SFPQ, SH3BGR, SH3BP4, SH3GLB2, SHANK3, SHARPIN, SHC2, SHF, SHMT2, SLC22A17, SLC25A14, SLC35A1, SLC35G1, SLC38A2, SLC38A6, SLC41A2, SLC44A2, SLC4A10, SLC6A9, SLC7A11, SLC7A6, SLC8A1, SLC8A3, SMIM8, SNAP25, SNAP91, SNORC, SNRNP70, SNRPA1, SNRPD3, SNURF, SORBS2, SPAG9, SPG7, SPIN3, SPOCK1, SPTAN1, SPTBN2, SRC, SRCIN1, SRGAP3, SRRM3, SRRT, SRSF10, SRSF2, SRSF3, SRSF7, SS18L1, SSR2, ST20-MTHFS, STK16, STKLD1, STRN4, STX18, STX1A, SUGP1, SUGP2, SVIL, SYCE2, SYNGAP1, SYT14, TATDN1, TBC1D15, TBCE, TCF7L2, TENT2, TEPSIN, TEX10, TEX9, TFR2, TIA1, TIAM2, TMEM183A, TMEM214, TMEM229B, TMEM62, TMEM63C, TMX2, TMX3, TOGARAM1, TPD52, TPM3, TRA2A, TRA2B, TRAF3IP2, TRAK2, TRIM16, TRIM9, TRIO, TRMT1, TRMT10B, TRMT13, TRMT44, TRMU, TRO, TRRAP, TSEN34, TSTD2, TTF1, TTLL3, TUBA1C, TUBE1, TUBG2, TUBGCP6, UBA2, UBA3, UBE2B, UBE2E3, UBE2I, UBE2L6, UFD1, UGP2, UIMC1, ULK2, ULK3, UNC13A, UNC45A, UNC5A, UQCC1, USP37, USP8, UTP11, UTP23, VAMP4, VAPB, VPS13B, VPS33B, VPS52, WASHC1, WDPCP, WDR27, WDR35, WDR41, WDR54, WDR83, WDR90, WNK1, XBP1, XPA, XPOT, YJU2B, YTHDC2, ZBTB25, ZBTB38, ZBTB43, ZBTB48, ZBTB49, ZCCHC8, ZFAND1, ZKSCAN7, ZMAT2, ZMYND8, ZNF185, ZNF227, ZNF235, ZNF250, ZNF273, ZNF326, ZNF432, ZNF471, ZNF511-PRAP1, ZNF551, ZNF559-ZNF177, ZNF638, ZNF678, ZNF7, ZNF711, ZNF75A, ZNF789, ZNF91, ZNRD2
Column: mmc10.xlsx-A72_HM-gene_name
Caption: Supplementary data 10

Genes (14): BASP1, CMPK2, EPB41L3, EPS8L1, FGF1, FKRP, IL1R1, NCOA7, NLRC5, SEMA4D, SLC6A9, SNRNP48, WASF1, XBP1
Column: mmc10.xlsx-A72_NM-gene_name
Caption: Supplementary data 10

Genes (135): ACHE, AGA, AIFM1, AK8, AKNA, ALKBH3, ANKRD23, ARHGAP23, ARHGEF2, ATAD3B, ATXN2L, BCAT1, BOD1L1, CADPS, CCDC61, CENATAC, CFL1, CHN2, CIRBP, CLK1, DBF4B, DDB2, DNAAF11, DNM1, DPH7, DXO, ECSIT, EFCC1, EMC9, ERP29, FAM133B, FAM13B, FANCA, FBXL4, FERRY3, FOXP1, GDAP1, GNL3, GON4L, GPCPD1, H3-3A, HACL1, HDLBP, HNRNPA2B1, HNRNPH3, IFITM2, INPP5B, JMJD6, L3HYPDH, LARP6, LMAN2L, LRRC8D, LUC7L, MAP2K6, MAPK8IP3, MAZ, MCC, MCEE, MCM9, METTL22, METTL6, MGLL, MIGA1, MRRF, MTMR4, MTO1, NAGLU, NAV2, NBEA, NCOA5, NFE2L1, NHSL1, NUDT6, ODAD4, OGT, P3H3, PAX3, PBX4, PCSK5, PDE4DIP, PHF21B, PIK3R1, PISD, PMF1, PRMT1, PSTK, PYROXD1, RASAL2, RBM14-RBM4, RBM39, RGS3, RNF123, RNFT1, SAMD10, SARNP, SBNO2, SELENOO, SERAC1, SHMT2, SLC9A8, SMPDL3A, SNRNP70, SRSF10, SRSF2, SRSF3, STARD5, STRN3, SUGP1, SULT4A1, SYBU, TAF1D, TASOR2, TBL1X, TCF7L2, TMX3, TOP3B, TPM3, TRA2A, TRA2B, TRMT44, TSC22D3, TTLL3, TXNDC11, UIMC1, VGLL4, VPS37B, WARS1, WDR4, XBP1, ZBTB49, ZCCHC8, ZNF28, ZNF326, ZNF43, ZNG1E
Column: mmc10.xlsx-N24_HM-gene_name
Caption: Supplementary data 10

Genes (6): FANK1, FOXP1, GNL3, MAZ, NLRC5, XBP1
Column: mmc10.xlsx-N24_NM-gene_name
Caption: Supplementary data 10

Genes (1272): AACS, AARSD1, ABCA7, ABCB6, ABCF3, ABI1, ABLIM3, ABR, ACAA1, ACAD10, ACADM, ACADS, ACADVL, ACAT1, ACBD6, ACD, ACHE, ACOT8, ACOX1, ACP1, ACSF3, ACTA2, ACTR1B, ACTR3B, ACTR5, ADAM15, ADAMTS10, ADGRV1, ADPRM, ADPRS, AEBP2, AFAP1, AFG1L, AFMID, AFTPH, AGA, AGAP1, AGAP6, AGPS, AGRN, AGTPBP1, AHI1, AIFM1, AIMP2, AJUBA, AK8, AKAP8, AKAP9, AKNA, AKT1, ALDH1L2, ALG5, ALKBH1, ALKBH3, ALKBH8, AMDHD2, AMH, AMPD2, AMPH, ANK2, ANK3, ANKRD10, ANKRD11, ANKRD13A, ANKRD13D, ANKRD16, ANKRD23, ANKRD6, ANKS1A, ANKZF1, AP1G2, AP2A2, AP3B2, AP4M1, AP5M1, APAF1, APBA1, APBB2, APBB3, APC2, APOO, APTX, ARB2A, ARFGEF2, ARG2, ARGLU1, ARHGAP23, ARHGAP45, ARHGAP5, ARHGEF2, ARHGEF4, ARHGEF7, ARID4A, ARK2C, ARL13B, ARL17B, ARMC8, ARMH4, ARRB2, ARVCF, ASB3, ASNS, ASPHD1, ASPSCR1, ASS1, ATAD2B, ATAD3A, ATAD3B, ATE1, ATF7IP2, ATG16L2, ATG2A, ATG4C, ATG7, ATL1, ATOSA, ATP13A1, ATP13A2, ATP5F1C, ATP5MF-PTCD1, ATP6V1H, ATP9B, ATXN2, ATXN2L, ATXN3, AUH, AUP1, B3GALNT2, BABAM2, BAIAP3, BBS4, BCHE, BCKDHA, BCL11A, BCL2L11, BCL2L13, BDP1, BECN1, BICDL1, BIN1, BLM, BLOC1S6, BMP2K, BMPR1B, BOD1, BORA, BORCS8-MEF2B, BPHL, BROX, BRSK1, BRSK2, BTBD1, BTN2A1, C16orf86, C19orf25, C1QTNF12, C1orf35, C2CD2L, C2orf42, C4orf33, C5orf34, C6orf136, CA5B, CACNA2D2, CACNB1, CADM1, CADM3, CADPS, CAMK2B, CAMSAP3, CAMTA1, CARHSP1, CARMIL2, CASK, CBS, CBX8, CCDC112, CCDC136, CCDC14, CCDC186, CCDC57, CCDC66, CCDC81, CCNH, CCNL2, CCZ1, CCZ1B, CDC16, CDC25A, CDC25C, CDCA3, CDK7, CDK8, CDKAL1, CDKN3, CEBPZ, CEBPZOS, CELF6, CENATAC, CENPU, CEP104, CEP131, CEP44, CEP57, CEP72, CEP95, CFAP119, CFAP210, CFAP61, CFAP91, CFL1, CHCHD6, CHD1L, CHEK2, CHGA, CHKB, CHMP2B, CHN1, CHPT1, CHRD, CHTF18, CHURC1-FNTB, CIRBP, CKAP2, CKMT1B, CLASP1, CLASP2, CLASRP, CMC2, CNKSR1, CNOT10, CNOT2, CNTROB, COASY, COCH, COG3, COMMD5, COP1, COPE, COPS3, COPS6, COPZ2, COQ4, COQ6, CORO7-PAM16, COX11, CPNE1, CPNE7, CREB5, CRTC2, CSGALNACT2, CSNK1G3, CTC1, CTH, CTSC, CUX2, CWF19L1, CYB5R1, CYB5R4, CYFIP1, CYP20A1, CYP46A1, D2HGDH, DAAM1, DAGLB, DALRD3, DAZAP1, DBF4B, DCLK1, DCLK2, DCLRE1C, DCP1A, DCST1, DCTN2, DCTN4, DCUN1D5, DDAH2, DDB2, DDHD2, DDX1, DDX10, DDX11, DDX19B, DDX39A, DDX41, DDX42, DDX49, DDX55, DENND4A, DENND4B, DGCR6L, DGKA, DGKQ, DHRS3, DHRS4L2, DHX29, DHX8, DHX9, DIXDC1, DLG4, DLST, DMAP1, DMPK, DMXL1, DNAAF11, DNAAF9, DNAJB4, DNAJC25, DNAJC27, DNAJC8, DNASE1, DNHD1, DNM1, DNM2, DOC2A, DOCK4, DOCK7, DPF1, DPH7, DPM1, DPP7, DRC4, DTNA, DTNB, DTX3, DTYMK, DUS2, DUS3L, DUSP11, DUSP12, DUSP15, DXO, DYNC1I2, DZANK1, EAF1, EAPP, EBF4, ECE1, EDEM2, EDEM3, EEF1D, EHBP1L1, EHMT2, EIF2B2, EIF4A2, EIPR1, ELAC2, ELAVL4, ELFN2, ELP2, EMC2, EMC9, EMD, EMID1, EMSY, ENDOV, ENKD1, ENO3, ENTPD4, EPB41, EPB41L1, ERC2, ERCC2, ERCC3, ERO1B, ERP29, EWSR1, EXD3, EXOC3, EXOC6, EXOSC1, EXOSC7, EXOSC8, F10, FAAH, FAM114A2, FAM133B, FAM135A, FAM13B, FAM184A, FAM204A, FAM221A, FANCA, FANCE, FANCG, FARS2, FAT1, FAXC, FBRS, FBRSL1, FBXL16, FBXL20, FBXL6, FBXO16, FBXO6, FBXW4, FBXW7, FBXW9, FCHO1, FDXR, FERRY3, FHOD3, FIBP, FIRRM, FLCN, FLII, FLVCR1, FMN2, FMR1, FNTA, FOCAD, FOXP2, FOXRED1, FPGS, FRA10AC1, FRY, FSD1L, FSTL5, FUCA1, FXR1, FXYD7, G2E3, GAB2, GABBR1, GAK, GAL3ST1, GAL3ST4, GALK1, GALNS, GALNT8, GARNL3, GAS2L3, GAS6, GCDH, GCFC2, GDAP1, GDPD1, GEN1, GFM1, GFM2, GFRA1, GFUS, GGA3, GGT1, GGT7, GINS1, GIPC1, GLCE, GLYCTK, GNAL, GOLGA4, GOLGA7, GOLGA8B, GOLT1B, GON4L, GORASP1, GOSR1, GOSR2, GPATCH8, GPCPD1, GPR108, GPR75-ASB3, GPRASP2, GPSM2, GRIN1, GRIP2, GRK4, GTF2A2, GTF2H1, GTF2H2C, GTF2IRD2B, GTF3A, GTPBP1, GTPBP10, GUSB, HACL1, HACL2, HARS2, HAT1, HAUS2, HAUS5, HAUS7, HBP1, HDAC10, HDAC3, HDAC9, HDLBP, HEATR3, HECTD3, HEXD, HGH1, HID1, HINT1, HIP1R, HLA-DMA, HLTF, HMMR, HNRNPA1, HNRNPA2B1, HNRNPC, HNRNPD, HNRNPDL, HNRNPH1, HNRNPH3, HNRNPM, HOOK2, HPS3, HROB, HSBP1L1, HSCB, HSD17B14, HSD3B7, HSPBAP1, IARS1, ICA1, ICA1L, IFFO1, IFT122, IFT43, IFT81, IGSF9B, IL4I1, ILF3, ILK, ILKAP, IMPA1, IMPACT, ING3, ING4, INPP5B, INPP5J, INTS6L, IPO11, IPO13, IQCB1, IQCK, IQSEC1, ITCH, ITFG2, ITGAE, ITPA, IVNS1ABP, IWS1, JARID2, JMJD1C, JMJD7-PLA2G4B, KANK3, KATNB1, KBTBD2, KCNQ2, KDM4C, KDM6B, KHDRBS3, KIAA0753, KIF13B, KIF21A, KIF23, KIF7, KIN, KIZ, KLC1, KLHDC2, KLHDC4, KLHL17, KLHL20, KMT5A, KMT5B, KNDC1, KYAT3, L1CAM, LARS1, LAS1L, LCTL, LDLRAD4, LETM2, LIN7B, LINGO1, LMAN2L, LMO1, LMTK1, LOC102724594, LONP1, LPCAT3, LRP3, LRRC24, LRRC27, LRRC40, LRRC45, LRRC49, LRRC8D, LTN1, LYSMD4, LZTS3, MACF1, MAD2L1, MADD, MAEA, MAGED4, MAGOHB, MAN2A2, MAN2B1, MAP2K6, MAP2K7, MAP4K4, MAPK12, MAPK8IP3, MAPRE2, MAPRE3, MARCHF7, MARK3, MARK4, MAST1, MAT2B, MATCAP1, MATR3, MBD2, MBIP, MBTD1, MCCC1, MCEE, MCF2L, MDH1, MED15, MEF2B, MEIG1, MEMO1, METAP2, METTL17, METTL22, METTL25, MIA2, MIB2, MICALL2, MICU2, MICU3, MIGA2, MINDY2, MINDY3, MIPEP, MKKS, MKNK2, MKRN3, MLLT10, MMP24, MOK, MPP3, MRC2, MRE11, MRNIP, MRPL38, MRPL43, MRPL48, MRPS18C, MRPS31, MRRF, MRS2, MRTFA, MSANTD3-TMEFF1, MSTO1, MTA1, MTA3, MTDH, MTFR1, MTMR10, MTMR14, MTMR6, MTMR8, MTO1, MTOR, MTRF1L, MTX2, MUS81, MUTYH, MYEF2, MYG1, MYO10, MYSM1, NAA16, NAGLU, NAIP, NAPA, NAPB, NASP, NAXD, NBEA, NCAPD3, NCAPG, NCOA5, NCOA7, NDUFAF5, NDUFB7, NDUFS3, NDUFV1, NECAP1, NELFCD, NEURL4, NFASC, NFE2L1, NFKB2, NFU1, NFXL1, NGLY1, NHLRC3, NIPBL, NKTR, NME7, NOAZFP, NOC4L, NOL4, NOL9, NOXO1, NPHP4, NPIPB12, NPRL2, NRCAM, NRDC, NRG1, NRL, NRN1, NRXN2, NSFL1C, NSG1, NT5DC2, NTMT1, NUDT9, NUF2, NUP35, NUP42, NUP54, NUP62, NUP62CL, NUP93, NVL, OBSCN, OCIAD1, ODAD3, ODAD4, OGDH, OGG1, ORC5, OSBPL6, OSBPL7, OSGEP, OXCT1, P3H3, PAAF1, PANK2, PAPOLG, PAQR3, PARL, PARP10, PARP2, PARP6, PARP8, PBX1, PBX4, PCBP4, PCCA, PCED1A, PCGF6, PCM1, PCSK7, PDCD2L, PDCD4, PDE4D, PDE8A, PDHA1, PDIA5, PDK1, PDLIM2, PDS5A, PDSS1, PDZD4, PDZRN3, PECR, PEX1, PEX6, PEX7, PGAP1, PGGT1B, PGM3, PGP, PGS1, PHC2, PHF1, PHF21B, PHKB, PHKG2, PIBF1, PIDD1, PIF1, PIGG, PIGL, PIGQ, PIH1D1, PIK3CB, PINX1, PIP5KL1, PISD, PITHD1, PITPNM1, PKIA, PKM, PLA2G4B, PLAUR, PLCXD1, PLD2, PLEKHA3, PLEKHG5, PLK4, PMPCB, PNCK, POC5, POGLUT2, POLB, POLL, POLM, POMT1, PORCN, PPA2, PPFIA2, PPFIBP1, PPIH, PPIL3, PPP1R1A, PPP1R2, PPP1R21, PPP2R3C, PPP2R5B, PPP3CB, PPP6C, PPP6R3, PPT2, PPWD1, PRDM2, PREPL, PRIM2, PRIMPOL, PRKAA2, PRMT7, PRMT9, PRORP, PRPF40B, PRR3, PRRT2, PRSS27, PSD, PSD2, PSMB7, PSMD13, PSMG1, PSPC1, PTCD2, PTDSS2, PTGES3L-AARSD1, PTPN13, PTPRD, PTPRS, PTS, PXK, PXYLP1, PYROXD1, QSOX2, QTRT1, QTRT2, R3HDM1, R3HDM2, RAB1A, RAB24, RAB28, RAB4A, RAB6A, RAD23A, RAD51C, RAD51D, RAD52, RALGAPA1, RANBP17, RANBP2, RANBP3, RB1CC1, RBCK1, RBFOX3, RBKS, RBM10, RBM11, RBM14-RBM4, RBM26, RBM34, RBM5, RBM6, RBMX, RCAN2, RCOR3, RECK, RECQL4, RELCH, RELL2, REM2, RENBP, REPS1, RERE, REXO2, REXO5, RFC2, RFLNA, RFX3, RGS3, RHBDD3, RHEBL1, RHOF, RHOQ, RHOT2, RIC3, RIF1, RIIAD1, RIMKLB, RIOK1, RIPOR2, RMC1, RMDN3, RMP64, RNASEH2C, RNF10, RNF115, RNF126, RNF149, RNF44, RNFT1, RO60, ROBO1, ROBO3, ROGDI, RPAP2, RPE, RPL36, RPS6KB2, RPS6KL1, RRAGB, RUFY2, RUNDC3A, RUNDC3B, RUNX1T1, RUSF1, SAAL1, SAFB, SAFB2, SAMD11, SAMD14, SAP30BP, SARNP, SASS6, SAT2, SAXO4, SBF1, SBF2, SCFD1, SCG3, SCLT1, SCN3A, SDAD1, SDCCAG8, SEC61A2, SELENOF, SELENOO, SENP1, SENP2, SENP7, SERAC1, SERF2, SERINC2, SEZ6, SF1, SFPQ, SGSM2, SH3BGR, SH3GLB1, SHC2, SHC3, SHMT2, SHROOM2, SHTN1, SIK3, SIMC1, SKA3, SLC22A17, SLC23A2, SLC25A26, SLC27A3, SLC29A2, SLC33A2, SLC35B3, SLC36A4, SLC38A1, SLC38A2, SLC7A11, SLTM, SLX9, SNAP25, SNAP91, SNED1, SNRNP70, SNRPA1, SNURF, SNX10, SNX13, SNX16, SNX4, SOX5, SPAG1, SPAG9, SPATA17, SPATA18, SPOCK1, SRBD1, SRCIN1, SREBF1, SRGAP1, SRGAP3, SRRT, SRSF10, SRSF2, SRSF3, SRSF6, SRSF7, SRSF8, SS18L1, SSH1, SSR1, SSRP1, ST20-MTHFS, ST7, ST7L, STK11, STK11IP, STK16, STRN3, STRN4, STX12, STX18, STX1A, STX3, STXBP6, STYXL1, SUCO, SUDS3, SUGP1, SUPT20H, SUPV3L1, SUZ12, SYCE2, SYNJ1, SYT12, SYT5, TAB3, TACC2, TAF1D, TAF6L, TAGLN, TAPT1, TARS2, TAS2R14, TASOR, TASP1, TATDN1, TBC1D14, TBC1D15, TBC1D17, TBC1D19, TBC1D2, TBC1D20, TBC1D22B, TBC1D2B, TBCE, TBCEL, TCEA2, TCF20, TCF25, TCF7L2, TCFL5, TCTN2, TDP1, TENT2, TEPSIN, TESK1, TET2, TEX10, TEX30, TFRC, TGDS, THOC3, TIA1, TIMM23B, TIMM44, TIMMDC1, TIPIN, TMBIM6, TMEFF1, TMEFF2, TMEM135, TMEM183A, TMEM214, TMEM223, TMEM258, TMEM41B, TMEM62, TMEM68, TMX3, TNRC6A, TOE1, TOGARAM1, TONSL, TPD52, TPD52L1, TPM1, TPM2, TPST1, TRA2A, TRA2B, TRAF3IP2, TRAK2, TRAPPC12, TRAPPC14, TRAPPC4, TRIM3, TRIM35, TRIM37, TRIM46, TRIP4, TRIT1, TRMT1, TRMT10B, TRMT13, TRMT44, TRMT6, TRMU, TRNAU1AP, TRNT1, TRO, TROAP, TSEN15, TSEN34, TSFM, TSLIG3A, TSLIG3C, TSPAN2, TSPOAP1, TSTD2, TTBK1, TTC13, TTC38, TTLL3, TUBA1A, TUBA1C, TUBE1, TUBG2, TUBGCP2, TUBGCP6, TVP23C, TVP23C-CDRT4, TXNDC11, TXNDC16, TXNL1, TYW5, U2AF1, U2SURP, UBA2, UBA3, UBA5, UBE2B, UBE2I, UBE2K, UBE2W, UBN1, UBR2, UCKL1, UFD1, UGGT2, UIMC1, ULK3, ULK4, UNC119, UNC13A, UNC45A, UNKL, UPF3A, UQCC1, URI1, UROS, USE1, USP10, USP14, USP15, USP19, USP8, UTP11, UTP14A, UTP18, UTP6, UTY, VAMP4, VAMP7, VAPB, VGLL4, VPS13B, VPS26A, VPS33B, VPS4B, VPS52, WARS1, WASHC1, WASHC2C, WBP4, WDR19, WDR20, WDR24, WDR27, WDR33, WDR35, WDR74, WDR83, WDSUB1, XBP1, XPA, XPC, XRCC1, XRRA1, YEATS4, YIPF2, YJU2B, YTHDC2, ZBTB48, ZBTB49, ZC3H14, ZC3H7A, ZCCHC10, ZCCHC8, ZDHHC17, ZDHHC20, ZFAND1, ZFAND4, ZFYVE16, ZMYND8, ZNF117, ZNF202, ZNF207, ZNF211, ZNF227, ZNF254, ZNF266, ZNF277, ZNF326, ZNF335, ZNF345, ZNF346, ZNF431, ZNF484, ZNF519, ZNF540, ZNF559-ZNF177, ZNF566, ZNF598, ZNF638, ZNF644, ZNF7, ZNF730, ZNF771, ZNF85, ZNF90, ZNRD2, ZSWIM8, ZZEF1
Column: mmc10.xlsx-N72_HM-gene_name
Caption: Supplementary data 10

Genes (46): ACHE, ARHGDIB, ARHGEF4, ARSL, CCDC126, CDKL3, COPZ2, CORO7-PAM16, DHX8, EEF1D, EPB41L1, EPB41L2, EPCIP, ESAM, FSTL3, GATA3, HDAC2, IL4I1, LRRC4C, MEA1, NCOA7, NQO2, PARP9, PHF21A, POLR1C, PPFIA2, RBM14, RIPOR2, RPL17, RPL21, RPL35A, RUVBL1, S100A4, SBNO2, SSH1, SYTL2, TAGLN, TET3, TPM2, TRIM16, TUBA1C, UBE2E3, UBE2I, VCAN, ZNF329, ZNF721
Column: mmc10.xlsx-N72_NM-gene_name
Caption: Supplementary data 10

Genes (20): ADGRA1, CFLAR, CHST1, CNPY1, COQ6, DCC, DLGAP1, DLX5, EDNRB, IFI6, KALRN, LEMD1, MAST3, MLIP, NAPSA, NYAP2, OTX2, SAMD11, SDS, TIGD3
Column: mmc7.xlsx-List1-potential_cis-targeted_DE_mRNA
Caption: Supplementary data 7

Genes (18): APC2, CHST1, CNTNAP4, COQ6, DBNDD1, DCC, GPC5, LEMD1, MLIP, MTUS2, NYAP2, POU4F1, RFPL4B, RHCG, RINT1, RNF144A, TCF20, TFAP2A
Column: mmc9.xlsx-List1-potential_cis-targeted_DE_mRNA
Caption: Supplementary data 9

Paper: PMC9167876
